Paper: PMC11608735
Gene lists read by software from the paper's tables and supplementary files (Rummagene). Names were converted to human gene symbols, whatever the organism studied; row order is not kept.

Column: medi-103-e40612-s002.xlsx-Sheet2-Unnamed_21
Genes (9): CAPN13, PTPRT, DPM3, WDR72, EVA1A, FRMD6, NKX6-1, SHE, PTHLH

Column: medi-103-e40612-s003.xlsx-Supplementary_Table_S2-Unnamed_15
Genes (6): BORCS7, ADH1B, GCKR, GBE1, LSAMP, ZEB2
